Paper: PMC4516250
Source: Rummagene, which extracts columns of genes from supplementary tables. Genes are given as human symbols even where the study used another organism, and not in the table's order.

Column: pone.0134045.s004.xlsx-S1_Table-S1_Table_Immunohistochemical_staining_protocol_and_evaluation_of_immunostaining_for_antibody_against_EMT-related_proteins
Caption: antibodies against the EMT-related markers studied (SNAI1/2, TWIST1, ZEB1, and ZEB2) is summarized in **S1 Table**  Immunohistochemical staining protocol and evaluation for antibody against EMT-related proteins.(XLSX)  Click here for additional data file
Genes (5): CDH1, LAMC2, TWIST1, ZEB1, ZEB2

Column: pone.0134045.s005.xlsx-Sheet1-S2_Table_Sample_size_calculation
Caption: respectively, to achieve a statistical power of 80% and significant p value of 0.05 (**S2 Table**)  Sample size calculation.(XLSX)  Click here for additional data file
Genes (5): LAMC2, SNAI1, SNAI2, TWIST1, ZEB1
